Paper: PMC6689532
Source: Rummagene, which extracts columns of genes from supplementary tables. Genes are given as human symbols even where the study used another organism, and not in the table's order.

Column: cmar-11-7473.nxml--mRNA
Caption: and POLR2G had HRs <0, and were considered protective factors associated with long survival (**Table 3**)  Seven mRNAs significantly associated with OS of patients with HCCADAFEN1POLR2GSAC3D1SEC61A1SF3A3UPF3B
Genes (7): ADA, SEC61A1, SF3A3, FEN1, SAC3D1, UPF3B, POLR2G
